Gene lists read by software from the paper's tables and supplementary files (Rummagene). Names were converted to human gene symbols, whatever the organism studied; row order is not kept.

Genes (5): CDC42, GAPDH, PTEN, PTK2, PXN
Column: mmc1.docx-2-Primer

Paper: PMC11063522
